Source: Rummagene, which extracts columns of genes from supplementary tables. Genes are given as human symbols even where the study used another organism, and not in the table's order.

Genes (11): SLCO1B3, TG, TEAD1, MTHFR, ASAH1, SLCO1B1, ABCC2, HTR3A, SLC19A1, HTR3B, ABCB1
Column: 12969_2021_Article_539.nxml--Gene
Caption: The selected SNPs within the candidate genes were: SLCO1B1 (rs4149056; rs4149081), SLCO1B3 (rs**2**)  Genotypes for the selected single nucleotide polymorphismsABCC2GAAAABCB1GTTATTCTSLCO1B1TCCCSLCO1B3SLC19A1HTR3AATHTR3BTGGGMTHFRAC

Paper: PMC8017639
